Paper: PMC4790676
Gene lists read by software from the paper's tables and supplementary files (Rummagene). Names were converted to human gene symbols, whatever the organism studied; row order is not kept.

Column: ijmm-37-04-0976.nxml--A_Control_conditions
Caption: RIA in comparison with the MSCs obtained from the iliac crest by fine-needle aspiration (**Table III**)  Percentage of hypermethylated DNA (%) in mesenchymal stem cells (MSCs) obtained either from the iliac crest or from the femur using different harvest techniques.aGeneCOL1ACTNNB1RUNX2SMAD5WNT3A
Genes (9): ALPL, BGLAP, BMP2, CTNNB1, DKK1, LRP5, RUNX2, SMAD5, WNT3A
